Paper: PMC6171312
Gene lists read by software from the paper's tables and supplementary files (Rummagene). Names were converted to human gene symbols, whatever the organism studied; row order is not kept.

Column: 12929_2018_Article_473.nxml--Gene_name
Caption: designated partner(s). Moreover, the list of TRAX-interacting proteins overlaps with that of DISC1 (Table **2**)  Pathways interacting with DISC1 and/or TRAXcAMP/PKAAkap9 [168]ATF4ATF5ATF7IPD2RPDE4BPDE4DWnt signalingβ-cateninDIXDC1TNIKWNT3AIntracellular TransportFEZ1HZFKIF1BKIF2AKIF5AMiro1/2SNPHTRAK1/2TranslinDNA repairC1DRad21
Genes (11): ATM, AKAP9, PLCB1, C1D, SUN1, GSK3B, DISC1, TSNAXIP1, TSN, ADORA2A, KIF2A

Column: 12929_2018_Article_473.nxml--Pathway
Genes (15): ATF7IP, PDE4B, DIXDC1, DRD2, KIF2A, PDE4D, TNIK, FEZ1, C1D, ATF5, SNPH, KIF5A, KIF1B, WNT3A, ATF4
